Paper: PMC9061914
Gene lists read by software from the paper's tables and supplementary files (Rummagene). Names were converted to human gene symbols, whatever the organism studied; row order is not kept.

Column: 40634_2022_477_MOESM4_ESM.xlsx-RPKMmean_GOI_new2021-Unnamed_0
Genes (17): WNT5B, COL1A1, FN1, TIMP1, CTNNB1, TGFBI, FZD7, SPP1, CTSK, WNT5A, COL10A1, ALPL, TGFB1, MMP2, LDHA, MGP, THBS1

Column: 40634_2022_477_MOESM4_ESM.xlsx-RPKMmean_GOI_supp2021-Unnamed_0
Genes (87): ATG12, SOX9, HIF1A, COL5A1, SPARC, MMP3, FGF2, MMP8, SMAD3, MAPK1, TGFBI, COL3A1, TGFBR1, ACAN, BMP2, EGFR, LTBP1, CDKN1A, MMP9, CTNNB1, THBS1, SLC2A1, ATG7, DLX5, ENG, COL2A1, TGFBR3, STAT1, SMAD1, BMPR1A, SMAD7, MKI67, EMP1, MMP1, COL1A2, MAPK14, ALPL, SP7, WNT5A, SMAD6, CTSK, FN1, IGFBP3, BMPER, NODAL, LDHA, RUNX2, SERPINE1, FGF1, TGFB2, DCN, PLAU, GDF3, VEGFC, BECN1, CDH11, MYC, BGLAP, FGFR1, MGP, BMP4, TIMP2, COL10A1, ATG3, JAG1, TGFBR2, MMP2, TIMP1, CTSS, BMPR1B, VEGFB, COL1A1, BMP1, ATF4, COMP, COL15A1, SMAD4, COL5A3, ATG5, TGFB1, SPP1, FZD7, MAPK3, SMAD2, WNT5B, ATP5F1A, BMP7
